Paper: PMC4795555
Source: Rummagene, which extracts columns of genes from supplementary tables. Genes are given as human symbols even where the study used another organism, and not in the table's order.

Column: ppat.1005469.s015.xlsx-TFBS_analysis_suppl_to_Fig_1-TF; ppat.1005469.s015.xlsx-TFBS_analysis_suppl_to_Fig_2-TF
Caption: other cytokine stimulated signalling associated with each of these transcription factors (Fig 1C and **S1 File**)  Transcriptional factor binding site enrichment analysis.(XLSX)  Click here for additional data file
Genes (63): SPIB, FEV, NFKB1, SOX9, PBX1, NR3C1, HINFP, TP53, HLF, NHLH1, CTCF, FOXA1, PPARG, YY1, FOXO3, E2F1, PLAG1, MEF2A, RELA, CREB1, NFIL3, SRF, STAT1, FOXD1, NR2F1, REST, NFE2L2, HNF1B, USF1, ELK4, ZEB1, REL, ESR1, ELK1, IRF1, MAX, GABPA, TBP, ZNF354C, FOXI1, HNF1A, RUNX1, CEBPA, FOXF2, ARID3A, TBXT, SRY, NKX3-1, RREB1, EBF1, ELF5, SPI1, ESR2, HNF4A, JUN, NFYA, IRF2, NR4A2, NFATC2, TEAD1, HOXA5, INSM1, SP1
